Paper: PMC9709115
Gene lists read by software from the paper's tables and supplementary files (Rummagene). Names were converted to human gene symbols, whatever the organism studied; row order is not kept.

Column: Table_6.xls-Sheet1-Overexpressoion_Proteins
Caption: of 5 core highly expressed and hypermethylated molecules were identified ( Figure 6A , **Supplementary Table 6**)  Click here for additional data file
Genes (76): SAMD11, GSTO1, PAGE1, ARPP19, LASP1, HLA-B, CRIP1, DCK, FLNA, GSPT2, TPM1, HMGN2, AVEN, ARHGDIA, ENO1, TUBB4A, CNN2, TNNC1, UCKL1, GLCCI1, SOD1, CDA, METAP2, H2AC20, DBI, TAGLN2, DAZAP2, TMSB4X, METTL3, ANXA3, TALDO1, MAP4K4, PARVA, PPIA, UBE2N, DNAJB1, TCEAL4, TUSC1, PTAR1, HMGN3, VASN, KRT1, HMGB3, SCRN1, OPLAH, TRIP10, HLA-C, TMSB10, H2AC25, GLRX, GCHFR, S100A6, MBNL1, HLA-A, HINT1, ADI1, IFIH1, TPD52, MIB1, DDT, EPB41L3, DNPEP, ANXA5, SERPINB6, TPM4, NME1-NME2, PTBP1, NUCKS1, UNC119B, FKBP1A, CKS1B, SH3BGRL, IMPA2, NOLC1, NME1, HMGN4

Column: Table_6.xls-Sheet1-Hypermethylation_Genes
Caption: of 5 core highly expressed and hypermethylated molecules were identified ( Figure 6A , **Supplementary Table 6**)  Click here for additional data file
Genes (413): CPE, PRPSAP1, DAZAP2, PRRG1, RIC8B, METTL25, FKBP4, INF2, MMP7, HBG2, TCEANC, PSG8, RRM2, ZNF771, OXCT2, THUMPD3, FDXACB1, TMUB1, CNDP2, TUBA1A, SGK1, FAM111A, SUGCT, CLDN4, TRMT2A, DDX24, PPM1H, ZNF672, NTM, DYRK1B, EOLA2, MAGIX, CRYBG2, SLC51B, TP53BP1, APOBEC3B, SMUG1, HS3ST3A1, MMP24, EPB41L1, SRSF5, PSG4, DDHD1, H2AJ, KDM8, PTGS1, S100A4, LTBP3, TRAF3IP2, ZNF681, DYNLL1, OR51B4, PDE1A, RAI14, ANKRD53, PDE4DIP, SUMO2, PHF7, CYBC1, ABLIM2, UBE2C, WDR13, EIF3M, PSG6, XPNPEP1, ZCCHC17, MON2, NPFFR1, C9orf78, B9D2, TTC27, NRDC, ATG4A, SLC67A2, BID, MAPKAP1, MCCC1, CDK11A, IP6K2, LPIN3, TIMM17A, STIP1, KLHL22, AIFM1, OR52R1, MOV10, HSPA8, OXA1L, TMBIM6, AP2B1, TNFRSF10D, MGAT2, POLR1B, DNMT3A, QRICH1, PLB1, CLPP, MTERF4, WFS1, GRIP2, FSTL1, GPM6A, FCRLA, CXorf38, PARP9, C1orf54, C1RL, ARHGEF6, PSG11, CHPF2, EDN2, HSPH1, GBP1, CBR3, RRAGA, CNOT2, CHD1L, PCDH7, TAF3, IL1R1, ZNF618, ARB2A, UBB, KCNE1, ALDH18A1, APBB1, TEX11, MRPS12, HMGCR, NADK, PAFAH1B3, ZNF761, DEF8, NXPE3, TLCD1, TSLIG3A, LRRC15, NDUFB6, CPEB1, ADAMDEC1, FBXO21, RPS9, FAM114A2, RSRC2, TACSTD2, ASMTL, HRCT1, DNAJC25, RTL8B, UBAP2L, RBBP9, RNGTT, RBM4, BTN3A1, PCYT2, ZIK1, GEMIN6, EXD3, AOC1, PRMT2, CNN3, AP4B1, STEAP4, HSPB1, CPA4, TCEAL9, ENTPD2, SNAP47, FARSB, KBTBD3, ZBED2, ZNF233, ZNF468, RPS3, VANGL1, P2RX4, KRT40, CRELD1, IL32, ISLR2, TRAPPC9, ZNF594, C11orf86, GNE, SPTLC3, RPS8, TUBB6, TAS2R43, TRIM37, VTN, MYL9, CLINT1, CXCR4, PSMA5, IQCK, ARHGAP29, C1GALT1C1, BTN3A2, SNX3, DIO3, TYROBP, HMGA2, CT45A7, UBE2J2, NOP14, TLE5, OTOG, SRP19, UROS, CA1, GAPDH, STAT3, ACTG1, CARD8, RPL19, TMEM214, CDH5, SYNJ2, GRHPR, HNF4G, PSMD11, SSX2IP, DTNB, PLA1A, CCM2, HCFC1R1, ALDOA, PCYT1A, AVEN, STAG2, ARL1, TOLLIP, CEP68, RAB30, CYP21A2, MPI, CDK5, CRELD2, ABRACL, ATP5F1A, MELTF, HEYL, ARL4A, TDRP, DRC9, SRPRB, ACTN1, TMEM74, GOLPH3L, MARCKS, RRAGB, IDS, SKP2, PSG1, GMPPB, BSCL2, CARD6, OPLAH, TXNL4A, GALNT2, NDUFA8, DNAJA1, ACOT7, MRPS7, PCDHA5, HSPA6, MAPK4, VSIG8, JMJD4, TRAPPC3, FBXO33, COL17A1, TMEM102, ATP11C, SLC26A11, SLC43A2, ANO9, ANAPC15, LSM3, IGFBP3, TTC9B, ATP5MC1, RBBP7, ARFGAP1, TNFRSF14, PYCR3, TCEAL8, USF1, TIMM8A, RRBP1, HEXIM1, NXF3, OR51B5, CD33, THBS3, TMEM126B, IFI44, RTKN2, TRIM71, MEIS2, PMF1-BGLAP, ALDH16A1, BCORL1, SLC10A7, ALYREF, ZNF850, CFAP77, ZDHHC6, CHMP6, TPM1, UXS1, CTPS1, PLA2G3, CCT7, HOXC4, C2orf42, MAGEA6, MICA, GZF1, ABCF1, ZNF18, FAM135A, TSPYL1, MSN, MSH6, MRPL51, NCAM1, PDK3, RHOV, GNL3, SRGN, OSBPL2, PQBP1, DFFA, PCDHA7, CHKB, ZNF789, PRG2, PPT1, PRSS23, FAM241B, CFAP251, ICOSLG, GHRL, PDCL3, TENT5B, ATP1A1, MAGEB2, H2BC12, AKT1S1, PARD3B, CPT1A, DYRK3, CREB3, ADH4, SLC25A17, NOSTRIN, CHRNE, ACTRT3, STEAP1B, DEFB119, MEN1, HSPB3, STC1, IZUMO2, ATPSCKMT, NFKBIE, PDCD10, PTPN1, C12orf43, DEFB124, TOR1AIP2, TXNRD3, ADAMTS15, TMEM186, ARPC5, SNORC, MRPS26, SPOUT1, PLCB2, SKIC2, MAGEH1, GPR50, BTN3A3, EPB41L3, ALDH1B1, MYL12B, BEX3, DNAJB1, PDHA1, AGBL2, CBR1, DBN1, RBM14-RBM4, PSG5, CFHR4, SHCBP1, CITED1, SUSD2, INSL4, AIG1, EIF6, XAGE2, HDAC8, PHB1, PLEKHO2, DTNBP1, CCDC137, BDH1, CCNJL, ATP6V0A4, TDP1, TMED3

Column: Table_6.xls-Sheet1-Merged_Genes
Caption: of 5 core highly expressed and hypermethylated molecules were identified ( Figure 6A , **Supplementary Table 6**)  Click here for additional data file
Genes (5): OPLAH, EPB41L3, DAZAP2, AVEN, DNAJB1

Column: Table_3.xls-tcgaUniCox-Gene
Caption: the risk model were -0.03, -0.02, 0.00, -0.01, 0.09, -0.01 and 0.04 respectively ( **Supplementary Table 3**)  Click here for additional data file
Genes (7): DCK, DNPEP, NOS3, TMEM164, EPB41L3, OPLAH, ANXA5
